Paper: PMC12124833
Source: Rummagene, which extracts columns of genes from supplementary tables. Genes are given as human symbols even where the study used another organism, and not in the table's order.

Column: elife-101236-supp4.docx-0-Antibody
Genes (6): ACVR2A, CCND1, HLA-G, SMAD4, TCF7L1, TCF7L2
